Paper: PMC12400465
Gene lists read by software from the paper's tables and supplementary files (Rummagene). Names were converted to human gene symbols, whatever the organism studied; row order is not kept.

Column: bjo-109-12.nxml-Table_3-Unnamed_0
Genes (11): IL10 CXCL10 VEGFA FGF2 IL17A CXCL1 IL6 CCL2 CCL5 IL2 IL4
